Paper: PMC8305338
Gene lists read by software from the paper's tables and supplementary files (Rummagene). Names were converted to human gene symbols, whatever the organism studied; row order is not kept.

Column: cells-10-01610.nxml--STATs
Caption: be activated by different ligands and mediate different biological events, which are shown in **Table 1**  Main ligands and modulated biological events of STATsSTAT1STAT2STAT3STAT4STAT5aSTAT5bSTAT6
Genes (5): STAT1, STAT2, STAT3, STAT4, STAT6
